Gene lists read by software from the paper's tables and supplementary files (Rummagene). Names were converted to human gene symbols, whatever the organism studied; row order is not kept.

Genes (23): TYK2 TICAM1 TBK1 RAG1 STAT1 IRF7 TLR7 NFKB2 IFNAR1 FOXP3 IFNAR2 MYD88 RAG2 TRAF3 STAT2 UNC93B1 IRF3 RELB TLR3 JAK1 IRF9 IRAK4 AIRE
Column: 40246_2025_904_MOESM2_ESM.xlsx-Table_S2-Supplementary_Table_1_Candidate_gene_lists

Genes (21): TRIM46 PLSCR1 KANSL1 ATP11A SLC22A31 ZGLP1 THBS3 FBRSL1 LZTFL1 SLC6A20 RGMA DPP9 BCL11A IL10RB IFNA10 ACSL6 TYK2 FUT2 EFNA4 ELF5 IFNAR2
Column: 40246_2025_904_MOESM2_ESM.xlsx-Table_S2-Unnamed_3

Genes (5): IKBKG TICAM1 NFKB2 AIRE JAK1
Column: 40246_2025_904_MOESM2_ESM.xlsx-Table_S3-Supplementary_Table_2_Characteristics_of_the_variants_identified_through_the_clinical_approach_in_IFN-I-IEI_genes

Genes (8): IL10RB ATP11A FBRSL1 TYK2 MTX1 THBS3 KANSL1 SLC22A31
Column: 40246_2025_904_MOESM2_ESM.xlsx-Table_S4-Supplementary_Table_3_Characteristics_of_the_variants_identified_through_the_research_approach_in_GWAS-prioritized_genes

Genes (7): RAG1 IRF7 IFIH1 RELB MAP3K14 TYK2 UNC93B1
Column: 40246_2025_904_MOESM2_ESM.xlsx-Table_S5-Supplementary_Table_4_Characteristics_of_the_variants_identified_through_the_research_approach_in_IFN-I-IEI_genes

Paper: PMC12849158
